Source: Rummagene, which extracts columns of genes from supplementary tables. Genes are given as human symbols even where the study used another organism, and not in the table's order.

Genes (7): ATP5PF, F2, F3, F5, F7, F8, F9
Column: pharmaceuticals-14-01225.nxml--Formulation
Caption: outlined in Table 1. All probable combinations for tailoring NFD-CTS-PLGA nanocomposites are depicted in **Table 2**  The observed responses of NFD-CTS-PLGA nanocomposites as per the implemented 32 full factorial designX1: PLGA Concentration(% w/v)F1F2F3F4F5F6F7F8F9

Paper: PMC8707652
